Gene lists read by software from the paper's tables and supplementary files (Rummagene). Names were converted to human gene symbols, whatever the organism studied; row order is not kept.

Genes (59): ABL2, ACVR1B, ACVR2A, AJUBA, AKT1, AKT2, AKT3, ALK, ALOX12B, ANGPT1, ANGPT2, APC, APCDD1, AR, ARAF, ARFRP1, ARHGAP35, ARID1A, ARID1B, ARID2, ARID5B, ASXL1, ATM, ATR, ATRX, AURKA, AURKB, AXIN1, AXIN2, AXL, B2M, B4GALT3, BACH1, BAK1, BAP1, BARD1, BCL2, BCL2A1, BCL2L1, BCL2L11, BCL2L2, BCL6, BCOR, BCORL1, BCR, BLM, BMPR1A, BRAF, BRCA1, BRCA2, BRIP1, BTG1, BTK, C1QA, EML4, EMSY, ETV6, KIAA1549, ZNF217
Column: MGG3-7-e721-s001.doc-0-ABL1
Caption: cancer‐related genes and 78 introns from 19 genes recurrently rearranged in solid tumors (Table **S1**)  Click here for additional data file

Genes (60): ATF1, C1S, CARD11, CASP8, CBFB, CBL, CBLB, CBR1, CCND1, CCND2, CCND3, CCNE1, CD79A, CD79B, CDC25C, CDC42, CDC73, CDH1, CDK12, CDK2, CDK4, CDK6, CDK8, CDKN1A, CDKN1B, CDKN2A, CDKN2B, CDKN2C, CDX2, CEBPA, CFLAR, CHD1, CHD2, CHD4, CHEK1, CHEK2, CHUK, CIC, CRBN, CREBBP, CRKL, CRLF2, CROT, CSF1R, CTCF, CTLA4, CTNNA1, CTNNB1, CUL4A, CUL4B, CYLD, CYP17A1, DAXX, DDR1, DDR2, EWSR1, KIF5B, PAX8, TMPRSS2, ZNF703
Column: MGG3-7-e721-s001.doc-0-C1R
Caption: cancer‐related genes and 78 introns from 19 genes recurrently rearranged in solid tumors (Table **S1**)  Click here for additional data file

Genes (61): AMER1, ATIC, CLTC, DNMT1, DNMT3A, DOT1L, DUSP6, EDNRA, EGFR, EGR3, EIF4A2, ELAC2, ELF3, EML4, EP300, EPCAM, EPHA2, EPHA3, EPHA5, EPHB1, EPHB2, EPHB6, EPPK1, ERBB2, ERBB3, ERBB4, ERCC2, ERCC3, ERG, ESR1, ETV1, ETV6, EWSR1, EXT1, EXT2, EZH2, FANCA, FANCC, FANCD2, FANCE, FANCF, FANCG, FANCI, FANCL, FANCM, FAT3, FBXW7, FCGR1A, FCGR2A, FCGR2B, FCGR2C, FCGR3A, FCGR3B, FGF10, FGF12, FGF14, FUS, JAZF1, NPM1, TENT5C, ZRSR2
Column: MGG3-7-e721-s001.doc-0-DIS3
Caption: cancer‐related genes and 78 introns from 19 genes recurrently rearranged in solid tumors (Table **S1**)  Click here for additional data file

Genes (61): ADGRA2, ASPSCR1, ERG, ETV1, FGF23, FGF3, FGF4, FGF6, FGF7, FGFR1, FGFR2, FGFR3, FGFR4, FH, FLCN, FLT1, FLT3, FLT4, FNTA, FOXA1, FOXA2, FOXL2, FPGS, FUBP1, FYN, GAB2, GATA1, GATA2, GATA3, GID4, GNA11, GNA13, GNAQ, GNAS, GNRHR, GRIN2A, GRM3, GSK3B, H1-2, H2BC5, H3-3A, H3-5, H3C2, HCK, HDAC1, HDAC2, HDAC3, HDAC4, HDAC6, HDAC8, HGF, HIF1A, HNF1A, HRAS, HRH2, HSD17B3, HSD3B2, HSP90AA1, NTRK3, TPM3, WT1
Column: MGG3-7-e721-s001.doc-0-FGF19
Caption: cancer‐related genes and 78 introns from 19 genes recurrently rearranged in solid tumors (Table **S1**)  Click here for additional data file

Genes (59): CREB1, FLT1, IDH1, IDH2, IFNAR1, IFNAR2, IGF1, IGF1R, IGF2, IKBKB, IKBKE, IKZF1, IL7R, INHBA, IRF4, IRS2, ITGB2, JAK1, JAK2, JAK3, JUN, KAT6A, KDM5A, KDM5C, KDM6A, KDR, KEAP1, KIF1B, KIF5B, KIT, KLF4, KLHL6, KRAS, LCK, LIMK1, LRRK2, LYN, MAP2K1, MAP2K2, MAP2K4, MAP3K1, MAP3K13, MAPK1, MAPK3, MAPK8, MAPK8IP1, MAX, MC1R, MCL1, MDM2, MDM4, MECOM, MED12, MEF2B, MEN1, MET, NR4A3, POU5F1, WT1
Column: MGG3-7-e721-s001.doc-0-HSPA4
Caption: cancer‐related genes and 78 introns from 19 genes recurrently rearranged in solid tumors (Table **S1**)  Click here for additional data file

Genes (57): KMT2A, KMT2C, MITF, MLH1, MLH3, MPL, MRE11, MS4A1, MSH2, MSH3, MSH4, MSH5, MSH6, MSR1, MTOR, MUC1, MUTYH, MYC, MYCL, MYCN, MYD88, NAV3, NBN, NCOA1, NCOA2, NCOR1, NEK11, NF1, NF2, NFE2L2, NFE2L3, NFKBIA, NKX2-1, NKX3-1, NOTCH1, NOTCH2, NOTCH3, NOTCH4, NPM1, NR3C1, NRAS, NSD1, NTRK1, NTRK2, NTRK3, NUP93, PAK3, PAK5, PALB2, PARP1, PARP2, PARP3, PARP4, PPARG, RAF1, ROS1, TFE3
Column: MGG3-7-e721-s001.doc-0-MIR142
Caption: cancer‐related genes and 78 introns from 19 genes recurrently rearranged in solid tumors (Table **S1**)  Click here for additional data file

Genes (60): BCR, CCDC6, ETV4, ETV5, PBRM1, PCBP1, PCM1, PDGFRA, PDGFRB, PDK1, PHF6, PIGF, PIK3C2A, PIK3C2B, PIK3C2G, PIK3C3, PIK3CA, PIK3CB, PIK3CG, PIK3R1, PIK3R2, PLK1, PML, PMS1, PMS2, PNRC1, POLQ, PPP2R1A, PRDM1, PRKAA1, PRKAR1A, PRKCA, PRKCB, PRKCG, PRKDC, PRSS8, PSMB1, PSMB2, PSMB5, PTCH1, PTCH2, PTEN, PTP4A3, PTPN11, PTPRD, RAC1, RAC2, RAD21, RAD50, RAD51, RAD51B, RAD51C, RAD51D, RAD52, RAD54L, RAF1, RARA, RARB, RARG, RET
Column: MGG3-7-e721-s001.doc-0-PAX5
Caption: cancer‐related genes and 78 introns from 19 genes recurrently rearranged in solid tumors (Table **S1**)  Click here for additional data file

Genes (59): EGFR, KMT2A, MYC, PDGFRA, REL, RET, RHEB, RICTOR, RNASEL, RNF43, ROBO1, ROBO2, ROS1, RPA1, RPL22, RPL5, RPS14, RPS6KB1, RPTOR, RUNX1, RUNX1T1, RXRA, RXRB, RXRG, SDHAF2, SDHB, SDHC, SDHD, SEMA3A, SEMA3E, SETBP1, SETD2, SF1, SF3B1, SH2B3, SIN3A, SLAMF7, SLC4A1, SLIT2, SMAD2, SMAD3, SMAD4, SMARCA1, SMARCA4, SMARCB1, SMARCD1, SMC1A, SMC3, SMO, SOCS1, SOX10, SOX17, SOX2, SOX9, SPEN, SPOP, SPRY4, SRC, SRD5A2
Column: MGG3-7-e721-s001.doc-0-RB1
Caption: cancer‐related genes and 78 introns from 19 genes recurrently rearranged in solid tumors (Table **S1**)  Click here for additional data file

Genes (58): BCL2, CCN6, NSD3, PML, RARA, SSTR2, STAG2, STAT4, STAT5B, STK11, SUFU, SUZ12, SYK, TAF1, TBL1XR1, TBX3, TEK, TERT, TET2, TFG, TGFBR2, TIPARP, TLR4, TMEM127, TNFAIP3, TNFRSF14, TNFRSF8, TNFSF11, TNFSF13B, TOP1, TOP2A, TOP2B, TP53, TRAF7, TSC1, TSC2, TSHR, TSHZ2, TSHZ3, TUBA1A, TUBB, TUBD1, TUBE1, TUBG1, TYR, U2AF1, USP9X, VEGFA, VEGFB, VEZF1, VHL, WWP1, XIAP, XPA, XPC, XPO1, XRCC3, YES1
Column: MGG3-7-e721-s001.doc-0-SRSF2
Caption: cancer‐related genes and 78 introns from 19 genes recurrently rearranged in solid tumors (Table **S1**)  Click here for additional data file

Paper: PMC6565568
